Paper: PMC9244792
Source: Rummagene, which extracts columns of genes from supplementary tables. Genes are given as human symbols even where the study used another organism, and not in the table's order.

Column: fnmol-15-872471.nxml--GSDMs
Caption: (DFNA5), and DFNB59, structurally containing both N-terminal and C-terminal except DFNB59 only having C-terminal (**Table 1**)  GSDM family (Shi et al., 2017; Feng et al., 2018)GSDMAGSDMBGSDMCGSDMDGSDME (DFNA5)DFNB95
Genes (5): GSDMB, GSDMC, GSDMD, GSDMA, GIPC3
